Paper: PMC9973202
Gene lists read by software from the paper's tables and supplementary files (Rummagene). Names were converted to human gene symbols, whatever the organism studied; row order is not kept.

Column: ANU2022-4034922.nxml--Target_genes
Genes (14): SREBF1 SCD FABP1 EIF2AK4 PPARA ELOVL2 DDIT3 DDIT4 AKT1 ATF4 RORC FAS GAPDH PPARGC1A
